Gene lists read by software from the paper's tables and supplementary files (Rummagene). Names were converted to human gene symbols, whatever the organism studied; row order is not kept.

Genes (1124): ACY1, COQ8A, KHDRBS1, ARFGAP3, PCNX1, DYNC1H1, ALDOC, PSMD7, CISD1, HMGCR, AIRIM, BAX, MAX, FOXF2, MCOLN1, GPR150, NPB, HSPB8, ACTR10, NAPA, MIGA2, FN3KRP, IAH1, INSIG1, CLN3, RAP1A, AMZ1, FBXL20, RBM19, WASF2, ZNF81, ARHGAP28, PREX1, PLCD4, SLC16A4, IFT172, RPF2, NTSR2, ID1, DCAF4, CFDP1, ZIC1, COL5A1, ZNF789, SNAI2, CD2BP2, RC3H2, PRSS8, FGF18, KDM6B, ABCF1, ESYT3, PDHB, LIMD1, SYT7, PSMB10, ZFP36L1, ICE1, HERPUD1, WDR35, LAPTM4B, KIAA0232, SNAPC4, C10orf88, HSPA5, DUSP1, NME6, CHAF1A, MYDGF, OR6S1, CD320, B3GAT3, OXCT1, SLC26A2, SRRM5, GCHFR, FAM161A, GBE1, LRFN4, HAUS7, SLC25A13, CPT1A, PLCG2, TIRAP, TP73, TTC27, BAHCC1, GNPNAT1, C6orf62, HERC1, EGFR, CTAGE1, CTRC, AGBL5, ANKH, IL17REL, USP3, ELP6, ATOH8, VEGFA, CUTA, MBIP, MAFK, CP, CNTRL, RCCD1, C16orf46, EPOP, TMEM109, VPS11, HSPA9, ICAM5, SLC25A38, TMEM44, PWP1, CCDC66, COMMD8, BTLA, SLC19A2, DUSP3, HLTF, MAPRE1, KRI1, LYSMD3, SFT2D3, WASHC4, IRGM, CLK3, TNFSF4, CAPS, FLCN, DNAJC2, EIF3B, CACNA2D2, SPATC1L, BACC1, RGS2, PLEC, GPR146, FAM131C, ATP6V0B, TBC1D15, LNPK, JADE2, DLL3, SRSF8, CCDC57, RFC1, HNRNPUL1, PSMB3, SUCLG2, DUSP7, PSMC3, STARD10, CMTR2, S100A10, AFG3L2, MON1A, NGB, PPP1R3C, GLS, HOXA5, GRK5, NADK2, RPTOR, DSN1, WNT10B, TRIM37, TOMM34, IMPA2, CRTC2, EPPK1, S100A6, GAA, USP2, AP5Z1, ARHGEF16, VPS8, ZNF469, VAC14, ACAT1, RIMS2, SPTBN2, ALG8, PLK1, GNG7, TGIF1, NR4A1, ABCB6, MTCH2, SPATA2L, SHKBP1, TTC9C, NQO2, FAM222A, RNF39, MFAP1, FMNL3, DUS3L, FOSB, ZC3H10, OLFM1, TMEM9, TRIB1, WBP1L, SNX33, VGF, CEP152, TASOR2, IARS1, CPVL, ATG2A, TTLL1, FMR1, SCAMP3, LFNG, BCAR1, ZNF683, CDK20, NARF, SYNRG, LRRC56, MAPKAP1, FOXO3, HIF1A, SLC35E3, MADD, ESCO2, SNX8, SPOP, OR9Q1, DYNLT4, AEBP2, ABR, MEX3D, H4C8, DNAJC8, SSC5D, ZNF395, RRP12, GOLIM4, KDELR1, DICER1, MCCC2, PDXK, CYB5R2, VSIG10L, RMC1, MAP1LC3C, UBE2S, CHST12, CIMAP1C, HINFP, DNAJA3, SLCO2B1, ATP2B2, IRF2BP2, NBPF1, TCERG1, PIAS1, KIF27, TIMM10, SLC5A11, RAP1GAP, SCFD2, PLAC1, SLC6A6, RAMAC, BAG3, ACKR3, NEURL1, HACE1, FOXQ1, GIT1, CYRIB, DDX47, PHB1, SMC3, COX8C, FDX2, MFSD1, HBP1, HAS2, NAB2, EID1, PKP1, HSPBAP1, ELK1, SLC16A7, SIT1, FOSL2, HR, NKAIN1, STXBP1, ANKRD33B, ATP6V0D1, KNL1, DVL2, MEGF9, RFESD, DRG2, CACUL1, UTP20, RETREG2, CSNK1D, ARID5B, NAA25, PER2, UQCC5, MRPL58, TAOK2, MYBBP1A, RAB7A, CD27, AGO2, TGM2, NR1D1, SNAP23, ROPN1L, TMEM18, POLE4, LSMEM1, GORAB, SH3TC2, PRPS1, ETFA, VASN, WNK4, CCDC85C, SORL1, EIF2B3, IRF2BPL, SPPL3, UBE2Q1, ZYG11A, SMARCD2, AGTRAP, DENND6A, PIN4, TBC1D25, AURKB, EEF2K, MED11, PINK1, EFCAB13, RCN3, CFAP73, PIP4K2C, PLB1, CDK4, TAF4B, KLHL24, ZNRF2, DDX39A, C11orf24, TMEM230, PHKG2, MC5R, TMEM37, LAMP1, CACTIN, ZSCAN20, CCN5, CIPC, ADHFE1, LIAT1, ZNF598, PHC3, FOXS1, MMP9, TRA2B, RHEB, CEP350, DAPK2, RBBP5, EFNA1, ANP32E, NSMCE4A, WDR36, ZFYVE27, ATOSA, GSE1, PGAM1, GOLPH3, CMBL, ATMIN, MN1, PGAM4, KLF2, OSBPL2, GNPDA1, AGFG2, MLKL, CD164, TAF6L, FOS, ADAMTSL5, ZBTB43, UBALD1, S100A7A, DNAJC16, DYNLRB1, CYTH3, PER1, PTGES, CUEDC2, NEMP1, TBC1D8, FAM76A, YPEL5, FCN2, HMGCS1, TGFBR1, ICOSLG, LATS2, PSEN2, DAB2, RPA2, PARP6, NCS1, UTP23, RPP25, RETREG1, HES1, SENP2, TBK1, PMEPA1, DPP3, NSUN5, AZIN1, ZMYND10, UBE2G1, TDG, CRY1, RANBP6, YPEL1, CD22, TOR1A, GTF2IRD1, HRK, VDAC2, VEPH1, ZNF84, KPNA1, RPP40, UBIAD1, ZBTB46, BHLHE41, WDR89, FAM193B, KLHDC4, BCOR, CCN4, RALGDS, CDC23, NUP35, MEOX1, SLC30A1, GAL3ST2, SH3BGRL3, SUMF1, CBARP, PPFIBP2, PLEKHF2, MAP4, GPR37L1, BOLA1, KIAA2013, PAMR1, ZNF778, EVI5, GATAD1, HOXB7, POU2F1, SRC, RRP15, PITPNM1, SREBF1, TMED1, CABLES1, ZC3H11A, LZTR1, CCNB1, GLE1, DDX56, SLBP, PPP2R1B, LIG3, AIP, CASP2, SLC23A1, SHMT1, TIAL1, EIF5A2, UBC, GPR148, CAPRIN1, RNF44, PNPO, PRRC2B, SUB1, MERTK, STK25, CDYL2, STOML1, PLEKHG3, SAA1, ISOC2, PPP1R35, BHLHE40, PPL, SLCO4A1, SMYD2, CCNE1, TRIO, CDH6, TCFL5, C1QTNF9B, TCEA1, MEF2D, PRIM2, CNNM2, EFHD2, UBE2C, FAF1, KIF23, TMEM184A, SETD4, RPS13, ABCB10, NUDT14, COL2A1, STX4, ATP2A1, ZNF510, SP1, JUN, LZTFL1, PSMD1, CNR2, MICALL2, PXDN, DBX1, PSMA5, PPP1R26, EZH1, SPMIP3, BCAS3, EXOSC2, NFE2L1, OSCP1, OTULIN, DAGLA, TK2, C6orf47, SPATA25, KAT5, C11orf86, ADCK5, CCDC85B, DNAJB12, NTSR1, TBX1, GNB4, DDI2, NOCT, SIGLEC16, INTS3, SRSF7, TOR4A, SUPV3L1, ATP5F1E, FSCN1, HKDC1, ATP9A, GOLGA5, STAC2, GPI, RRAGB, RAB3GAP2, LAMTOR4, EIF2AK1, DHX40, DENND3, WDR24, FBXW8, USP36, TATDN2, RIMOC1, CA11, HOXC13, SLC36A1, PITX1, SPTAN1, RERE, VILL, SCNN1D, CD37, MXD3, CD44, FBRSL1, NPAS4, HID1, TOMM20, SDSL, POC1A, AATF, PFKL, PPIH, PID1, INO80, GNS, UBE2B, CRYBG2, GZF1, HEMK2, MRPS22, FITM1, MYO10, ECSIT, HMOX1, IP6K1, DHDDS, ZSCAN12, KLF9, TOP1, BCAS2, TRAM2, XXYLT1, DCUN1D4, ZDHHC11, COX20, CLCN7, FAM187B, ATXN3, PDE12, SLC33A1, HLF, NR4A2, EEPD1, NKPD1, ICAM1, CHMP1B, HMGN3, CBS, ATL3, NPTN, CBFB, CEBPB, RHOG, RARRES1, LIN7B, WIPI1, BRMS1, UNC5A, USP14, SEMA4F, ADCY9, TRIM45, FNBP4, PHF19, AP3D1, PLA2G1B, GSR, CTSF, JPH2, C2CD4A, ZCCHC7, UTP11, MICAL2, TMEM97, ABTB2, FAM24A, LIN28A, GTF2F2, RAB10, CHMP4A, RLIG1, NEK3, UBE2E1, VPS26A, TNR, NUP85, NTN5, HIPK4, LGALS3, CIAO2A, NTMT1, PTPRJ, PTPRS, RPIA, SPNS1, CCN6, ELFN1, REXO2, SAMD14, GRID1, SGO1, CDSN, HACL2, DHX37, BARHL1, POLR2E, STAT3, KIF2A, ERICH1, KDM5B, PHF20, LAMTOR1, CRY2, USP49, SELENOV, SEC23IP, SNN, LRRC15, SYT5, SACK1C, KLHL21, EMC2, SIM2, CEP295, FTH1, PARPBP, STIP1, ABHD4, TENT5B, TXNIP, ERCC6, ZFPM1, DERL3, THADA, FAM50B, SH3GL1, ZNF783, NGF, RAD23A, CCDC126, COMMD9, PLD6, CFAP144, NLK, C1orf52, JMY, TBC1D22A, NUAK1, NUDT9, TBCEL, NTAN1, COLGALT1, SLC39A14, ATP6V1H, MARVELD2, NUP210, DLL4, SMIM3, ATP6V0E1, SLC2A8, KRT80, GPR180, CYBA, FJX1, LRIF1, PPP1R13L, PLPP7, ATP5MC1, TMEM202, ELF3, CRCP, E2F6, LRRC47, PIK3IP1, METRNL, GLDC, PRTFDC1, C15orf62, GTF2A1, FAM20C, CDK7, AKTIP, GPR135, DUSP5, FTSJ1, C1D, SOS2, C3orf52, MAFB, ZNF324, GPR20, UTP25, TPP1, KLHL12, CELSR3, TESK2, CCNT1, NDRG1, TCEANC, LHX2, RIOK2, GABARAPL1, CDC73, ARFGAP2, GIPC1, GCLC, SLC7A5, PMVK, TLR5, WEE1, SOCS3, WDR54, CA4, LHFPL7, DNPH1, SLC25A36, BMF, IER5, MGA, PTPN23, SNX12, CCDC170, WDR26, PHOSPHO1, NOL6, SNRNP48, DHCR7, AHR, CCDC32, ART5, GADD45B, MORN3, ZBTB10, DNAJB6, CAMKK1, ATP6V1C1, CYP24A1, NUB1, IPO13, VAV2, TFRC, CHGA, EDC4, ZFR, JUNB, CTTN, ERO1A, AHNAK, EIF3F, TGM4, RNF130, ISG20, HMG20B, ARID3A, FBXO31, CCDC88B, NR6A1, COXFA4, CREBRF, ULK4, RWDD1, KDM4B, PRRT3, ERI1, CCDC34, SLC48A1, CRKL, EPCIP, SYCE2, CHKA, LEMD3, VPS50, EIF4B, ACAD9, FAM174C, RIN1, ERVFRD-1, DNAJC12, TLE3, ZDHHC23, RHOF, DKK3, DDIAS, ZFYVE26, MCCC1, UCP2, STC2, SMCO4, ERGIC3, ZMYND8, ANK1, ATP8B4, TMEM248, BNIP3L, SPG21, IGF1R, BORCS6, MTHFD1, UVRAG, SAE1, CCDC125, ADM, STK40, NES, CLK2, COPS7A, GNL2, GET4, DERL1, RAP2B, ZSCAN2, DFFA, CBR1, WHRN, DMBX1, SOCS5, ANGPTL6, REM2, RAB3D, LDHD, ATOSB, ELF4, FLAD1, KANK2, SMIM24, WDR38, ADAMTS1, MRPL11, LCN12, HPD, PNKP, SBK2, TXNDC2, HELZ, CLDN4, DOCK1, ABCC5, PAQR7, MCC, HCFC2, COPS6, RHEBL1, MED26, MYBL2, B3GNT8, SETD6, GRN, TRIM44, SLC60A2, ADAMTS16, ARB2A, GGT6, FBXO46, QRICH1, CLDN9, ENO1, CNPY2, FOXE1, DIS3L, TM7SF3, CFAP141, CC2D1B, EDEM3, CCNE2, ABCB9, AFF4, LOXL4, PRTG, IPMK, PGRMC2, NUDCD1, RANBP9, DYRK1A, KDM3A, CAMSAP1, CENPF, NIBAN2, ZNF335, CLN6, DPH2, DDR2, LAMA5, DOLPP1, SH2B2, FA2H, SNAI1, DEPDC1, MCFD2, VPS33A, ABLIM3, M6PR, FRMD8, WDR90, MNT, SCARB1, NENF, PLA2G4A, ERN1, PRRC2C, PLEKHA2, LAMP2, EIF4EBP3, OXR1, PTPN18, ARSI, ZFAND2A, NANOS3, PIM1, ARFGEF2, WDR6, EDF1, UAP1L1, CDIP1, PER3, CDH22, NCLN, SLC2A4, TRMO, POLR2M, CDK2AP2, RPS6KA5, BFAR, SLC6A19, COX7A1, CCDC91, NDUFV2, WFIKKN1, FAABTP, NRBF2, ATP6V1G1, BCL7B, TMEM134, NSMF, ROCK2, PLAC9, GFAP, CCDC183, ULK1, DLX2, MLXIP, TEAD1, SPX, TIMM22, PRPF3, HIP1, PSMD12, GAS2L3, ZNF280C, ZNF628, GDNF, MELTF, OR1D5, GPR62, SLC9C2, DORIP1, POGK, SEH1L, CDK5RAP3, TBC1D20, NARS2, SIK1, ALKBH2, NR0B1, ZNF622, GGCX, PABPN1L, UBE2T, IGF2BP3, ZNHIT3, ZNF292, OTULINL, EVA1C, BLM, SPINDOC, CARD14, MYRF, GALNT2, RHOD, C5orf34, SLC16A13, LHFPL2, IFT81, OVGP1, SMAD3, OPTC, ZNF260, ATP6V1E2, FAIM2, SLC35H1, SLC25A33, FBF1, WBP2, LTV1, NCOA2, SLC18B1, DEPDC7, PIP4P1, AOPEP, PPM1L, COX14, IRX3, CAPN11, STOM, TSEN2, RAD9A, UNC93B1, MYL12A, TOR3A, TGM7, HRC, SLC25A47, PSD2, ARHGEF28, PDCD6IP, PNPLA7, PIP5K1A, DNLZ, ARPC3, SGTA, QTRT1, SLC67A1, SERPINE1, COL16A1, TRIM3, TLE6, CLIP3, ESRP2
Column: 13059_2014_482_MOESM2_ESM.xlsx-Table_S1-gene_name

Paper: PMC4242493
